Paper: PMC12284046
Gene lists read by software from the paper's tables and supplementary files (Rummagene). Names were converted to human gene symbols, whatever the organism studied; row order is not kept.

Column: mmc1.docx-0-Gene
Genes (14): ACADL, BCL2, CD36, FASN, GSDMA, GSDME, IL18, LIPE, MDH2, NEK7, NLRP3, PNPLA2, RIPK1, SCD

Column: mmc1.docx-1-Name
Genes (8): CD36, IL18, IL1B, LIPE, MAP1LC3A, NLRP3, PLIN2, SREBF1
